Paper: PMC10030522
Source: Rummagene, which extracts columns of genes from supplementary tables. Genes are given as human symbols even where the study used another organism, and not in the table's order.

Column: fonc-13-1111799.nxml--Upregulated_genes
Caption: all the targets presented high interactions (confidence score ≥ 0.7) ( Figure 4C ; **Table 3**)  Key targets of SNL that act on colon cancerTP53HSP90AA1MYCCXCL8CCND1PIK3R1CASP3CDK1CXCL12LPAR1CCNA2MMP9LPAR2CCNB1GAPDHADCY2CXCL10LPAR5GPR17LYNFYNCDK2CTNNB1CHRM2ADCY5CXCL2IL1BFGF2ADORA3PLK1CDK4EPHA2STAT1HSPA8GSK3BPSME3E2F1BCL2L1AURKBCCL2EPHB2PPARGEZH2
Genes (9): CEACAM6, MMP7, ETV4, CLDN2, S100P, DPEP1, CDH3, LCN2, CEACAM5

Column: fonc-13-1111799.nxml--Unnamed_3
Genes (9): ADAM33, DES, SYNM, LMOD1, ADH1B, ACTG2, HSPB6, CNN1, MYH11

Column: fonc-13-1111799.nxml--Targets
Genes (43): LPAR1, CXCL8, PLK1, GPR17, GAPDH, HSPA8, EPHA2, ADCY5, TP53, CXCL2, MMP9, EPHB2, LPAR5, CDK2, CCNB1, PSME3, IL1B, PPARG, STAT1, CDK1, PIK3R1, MYC, CDK4, CTNNB1, ADORA3, LPAR2, E2F1, CCNA2, CCND1, CXCL10, CASP3, FYN, ADCY2, AURKB, EZH2, LYN, FGF2, CCL2, BCL2L1, GSK3B, HSP90AA1, CXCL12, CHRM2
